Paper: PMC4869366
Source: Rummagene, which extracts columns of genes from supplementary tables. Genes are given as human symbols even where the study used another organism, and not in the table's order.

Column: 12887_2016_605_MOESM2_ESM.xlsx-study_information-Page_ID
Genes (6): CFTR, TBX5, NFASC, CFI, OPRM1, KCNJ11
